Paper: PMC13512689
Source: Rummagene, which extracts columns of genes from supplementary tables. Genes are given as human symbols even where the study used another organism, and not in the table's order.

Column: v1.xml-Table_1-Fluid_Code
Genes (6): ATP5PF, F2, F3, F5, F7, F8
